Gene lists read by software from the paper's tables and supplementary files (Rummagene). Names were converted to human gene symbols, whatever the organism studied; row order is not kept.

Genes (1684): AAMP, AARS2, AASDHPPT, ABCB7, ABCE1, ABCF1, ABT1, ACAD9, ACAP2, ACO2, ACSL3, ACSL4, ACTB, ACTG1, ACTL6A, ACTR10, ACTR1A, ACTR2, ACTR3, ACTR8, ADAT2, ADAT3, ADIPOR1, ADRM1, ADSL, AFG2B, AFG3L2, AGAP6, AGFG1, AHCY, AHCYL1, AIRIM, AK1, AKIRIN2, ALDOA, ALG1, ALG11, ALG13, ALG14, ALG2, ALG6, ALG8, ANAPC1, ANAPC10, ANAPC11, ANAPC2, ANAPC4, ANAPC5, ANKLE2, ANKRD11, ANKRD36, AP2A1, AP2M1, AP2S1, AP3D1, AP3M1, AP3S1, AQR, ARCN1, ARFRP1, ARHGAP1, ARHGAP11A, ARHGAP11B, ARHGAP27, ARHGEF12, ARHGEF7, ARIH1, ARL1, ARL2, ARL8B, ARMC5, ARMC7, ARMH3, ARPC2, ARPC4, ARPP19, ASAP1, ASH2L, ATMIN, ATP1A1, ATP2A2, ATP5F1A, ATP5F1B, ATP5F1C, ATP5F1D, ATP5MF, ATP5MF-PTCD1, ATP5MG, ATP5PB, ATP5PD, ATP5PF, ATP6AP1, ATP6AP2, ATP6V0B, ATP6V0C, ATP6V0D1, ATP6V1A, ATP6V1B2, ATP6V1E1, ATP6V1G1, ATP6V1H, ATPAF2, ATR, ATRIP, ATXN10, AURKB, BACC1, BANF1, BAZ1B, BCCIP, BCL2L1, BCLAF1, BCS1L, BIRC5, BIRC6, BLOC1S1, BLTP2, BMS1, BOLA3, BOP1, BORCS5, BORCS7, BORCS8, BPNT2, BPTF, BRF1, BRF2, BRIX1, BTBD3, BUB1, BUB3, BUD13, BUD23, BUD31, BYSL, C10orf88, C18orf21, C19orf53, C1QBP, C2orf76, C3orf38, CACTIN, CALM2, CARS1, CARS2, CCDC137, CCDC59, CCNA2, CCND1, CCNK, CCS, CCT2, CCT3, CCT4, CCT6A, CCT7, CCT8, CCZ1B, CD33, CDC123, CDC16, CDC20, CDC23, CDC26, CDC27, CDC37, CDC42, CDC45, CDC5L, CDC6, CDC7, CDC73, CDCA8, CDIPT, CDK1, CDK2AP1, CDK4, CDK6, CDK7, CDK9, CDT1, CEBPZ, CENATAC, CENPA, CENPC, CENPE, CENPK, CENPM, CENPN, CENPO, CENPP, CENPW, CEP192, CEP97, CERS2, CFAP20, CFL1, CHAF1A, CHAF1B, CHCHD3, CHCHD4, CHD1, CHD4, CHEK1, CHMP2A, CHMP4B, CHMP6, CHMP7, CHTF8, CIAO1, CIAO2B, CIAO3, CINP, CIRSR, CKAP5, CKLF, CLASRP, CLCC1, CLNS1A, CLP1, CLTC, CMPK1, CMTM1, CMTR1, CNBP, CNOT2, CNOT3, CNOT4, CNOT7, CNOT9, COA5, COA6, COA7, COASY, COG1, COG3, COG7, COG8, COIL, COMMD3, COMMD8, COPA, COPB1, COPB2, COPE, COPS4, COPS5, COPS6, COPS8, COPZ1, COQ3, COQ4, COQ5, COX10, COX11, COX15, COX16, COX17, COX20, COX4I1, COX5A, COX6B1, COX6C, COX7B, CPSF1, CPSF2, CPSF3, CPSF4, CRCP, CRKL, CRNKL1, CS, CSE1L, CSNK1A1, CSTF1, CSTF3, CT55, CTC1, CTCF, CTDNEP1, CTDP1, CTNNBL1, CTPS1, CTR9, CTU1, CTU2, CWC22, CXXC1, CYB5B, CYCS, DAP3, DARS2, DAXX, DBR1, DCLRE1B, DCPS, DCTN2, DCTN3, DCTN4, DCTN5, DCTN6, DDB1, DDOST, DDX10, DDX11, DDX18, DDX20, DDX21, DDX23, DDX27, DDX28, DDX41, DDX42, DDX46, DDX47, DDX49, DDX5, DDX51, DDX52, DDX54, DDX55, DDX56, DDX59, DDX6, DENND4C, DEXI, DGCR8, DHDDS, DHPS, DHX15, DHX33, DHX36, DHX8, DHX9, DICER1, DIMT1, DIS3, DKC1, DLD, DLG1, DLST, DMAP1, DNAJA3, DNAJC11, DNAJC8, DNAJC9, DNLZ, DNM1L, DNM2, DNMT1, DOCK7, DOHH, DOLK, DONSON, DPAGT1, DPF2, DPH3, DPH5, DPY30, DSCC1, DTL, DTYMK, DUT, DYNC1H1, DYNC1I2, DYNLL1, DYNLRB1, E2F3, EAPP, EARS2, EBNA1BP2, ECD, ECSIT, EEF1G, EEF2, EEFSEC, EFR3A, EFTUD2, EIF1, EIF1AD, EIF1AX, EIF2B1, EIF2B2, EIF2B3, EIF2B4, EIF2B5, EIF2S1, EIF2S2, EIF2S3, EIF3A, EIF3B, EIF3C, EIF3CL, EIF3D, EIF3E, EIF3F, EIF3G, EIF3H, EIF3I, EIF3J, EIF4A1, EIF4A3, EIF4E, EIF4G1, EIF5, EIF5A, EIF5AL1, EIF5B, EIF6, EIPR1, ELAC2, ELAVL1, ELK3, ELL, ELOB, ELOF1, ELP1, ELP2, ELP3, ELP4, ELP5, ELP6, EMC1, EMC2, EMC3, EMC4, EMC7, ENHO, EPN1, EPRS1, EPS8, ERAL1, ERCC2, ERCC3, ERCC6L, ERH, ESCO2, ESPL1, ESS2, EXOC2, EXOC5, EXOC7, EXOC8, EXOSC1, EXOSC2, EXOSC3, EXOSC4, EXOSC6, EXOSC7, EXOSC8, EXOSC9, FAM120A, FAM50A, FANCI, FARS2, FARSA, FARSB, FASTKD5, FAU, FBL, FBXO5, FCF1, FCHO2, FDPS, FDX2, FDXR, FEN1, FERMT2, FGFR1OP2, FIP1L1, FNTA, FNTB, FOSL1, FOXRED1, FSAF1, FTSJ3, FXN, FZR1, GABPA, GABPB1, GAK, GAPDH, GAR1, GART, GATAD2A, GATB, GATC, GBF1, GCN1, GEMIN2, GEMIN4, GEMIN5, GEMIN6, GEMIN7, GEMIN8, GET1, GET3, GET4, GFER, GFM1, GFM2, GGPS1, GID8, GINS1, GINS2, GINS3, GINS4, GLMN, GLRX3, GLRX5, GMEB1, GMPPB, GMPS, GNA12, GNAQ, GNB1, GNB1L, GNL1, GNL2, GNL3, GNL3L, GOLT1B, GPHRA, GPN1, GPN2, GPX4, GRPEL1, GRWD1, GSPT1, GTF2A2, GTF2B, GTF2E1, GTF2E2, GTF2H3, GTF3C1, GTF3C3, GTF3C4, GTF3C5, GTPBP4, GUK1, H2AC14, H2AC15, H2AC18, H2AC20, H2AX, H2AZ1, H2BC11, H2BC13, H2BC3, H3C13, HARS1, HAUS1, HAUS2, HAUS3, HAUS4, HAUS5, HAUS6, HAUS7, HBS1L, HCCS, HCFC1, HDAC3, HEATR1, HEMK2, HGS, HINFP, HIRA, HJURP, HMGCR, HMGCS1, HMGN4, HNRNPH1, HNRNPK, HNRNPL, HNRNPU, HSCB, HSD17B10, HSD17B12, HSPA14, HSPA9, HSPD1, HUS1, HUWE1, HYOU1, HYPK, IARS1, IARS2, IBA57, ICMT, IDH3A, IGBP1, IGF1R, IK, IKBIP, ILF2, ILF3, ILK, IMP3, IMP4, IMPDH2, ING3, INO80, INO80B, INTS1, INTS11, INTS15, INTS2, INTS3, INTS4, INTS6, INTS7, INTS9, IPO11, IPO13, IPO5, IPO7, IPO9, ISCA1, ISCA2, ISCU, ISG20L2, ISY1, ITGAV, ITGB5, JPT1, JTB, JUN, KALRN, KANSL1, KANSL2, KANSL3, KARS1, KAT8, KCMF1, KCTD10, KDM8, KDSR, KIF11, KIF14, KIF18A, KIF18B, KIF23, KIF2A, KIF2C, KIF4A, KIN, KLF10, KLF16, KPNB1, KRR1, KXD1, LAGE3, LAMTOR4, LARP6, LARS1, LARS2, LAS1L, LCE2A, LETM1, LIAS, LIG1, LIMS1, LIMS3, LIN28B, LIN52, LIN9, LIPT1, LIPT2, LMNA, LONP1, LRR1, LSG1, LSM10, LSM11, LSM14A, LSM2, LSM4, LSM5, LSM6, LSM7, LTO1, LTV1, LUC7L3, LYRM4, MAD2L1, MAD2L1BP, MAD2L2, MAEA, MAK16, MALL, MAP3K7, MAPK1, MAPKAP1, MAPRE1, MARS2, MASTL, MAT2A, MAX, MBNL1, MBOAT1, MBTPS1, MCAT, MCM10, MCM2, MCM3, MCM3AP, MCM4, MCM5, MCM6, MCM7, MCMBP, MCRS1, MCTS1, MDM2, MDM4, MDN1, MECR, MED11, MED14, MED18, MED20, MED22, MED27, MED29, MED30, MED31, MED4, MED6, MEMO1, MEPCE, METAP2, METTL1, METTL14, METTL16, METTL17, MFAP1, MFN2, MIA2, MIOS, MIS12, MIX23, MLST8, MMS19, MNAT1, MOCS3, MPHOSPH10, MPRIP, MRE11, MRGBP, MRM2, MRPL10, MRPL11, MRPL13, MRPL16, MRPL17, MRPL18, MRPL2, MRPL20, MRPL21, MRPL22, MRPL23, MRPL24, MRPL27, MRPL28, MRPL3, MRPL32, MRPL34, MRPL35, MRPL37, MRPL38, MRPL39, MRPL4, MRPL40, MRPL41, MRPL44, MRPL46, MRPL47, MRPL49, MRPL51, MRPL52, MRPL53, MRPL55, MRPL57, MRPL58, MRPL9, MRPS10, MRPS11, MRPS12, MRPS14, MRPS16, MRPS18A, MRPS18B, MRPS21, MRPS22, MRPS23, MRPS24, MRPS25, MRPS26, MRPS27, MRPS28, MRPS30, MRPS33, MRPS5, MRPS6, MRPS7, MRTO4, MSI2, MSL2, MSTO1, MTBP, MTG1, MTG2, MTHFD1, MTIF2, MTMR9, MTOR, MTPAP, MTREX, MTX2, MVD, MVK, MYBBP1A, MYC, MYH9, MZT1, NAA15, NAA20, NAA25, NAA50, NACA, NAPA, NAPG, NARS1, NARS2, NASP, NAT10, NCAPD2, NCAPG, NCAPG2, NCAPH, NCAPH2, NCBP1, NCBP2, NCKAP1, NDOR1, NDUFA1, NDUFA13, NDUFA2, NDUFA3, NDUFA8, NDUFA9, NDUFAB1, NDUFAF1, NDUFAF3, NDUFAF5, NDUFAF7, NDUFAF8, NDUFB10, NDUFB11, NDUFB3, NDUFB5, NDUFB7, NDUFB9, NDUFC2, NDUFS1, NDUFS2, NDUFS5, NDUFS7, NDUFS8, NDUFV1, NDUFV2, NEDD1, NEDD8, NELFA, NELFB, NELFCD, NFIC, NFS1, NFU1, NFYC, NGDN, NGRN, NHLRC2, NHP2, NIFK, NIP7, NKAP, NLE1, NMD3, NOB1, NOC2L, NOC3L, NOC4L, NOL10, NOL12, NOL6, NOL7, NONO, NOP10, NOP14, NOP16, NOP2, NOP56, NOP58, NOP9, NOPCHAP1, NPLOC4, NPM1, NR2C2AP, NRAS, NRBP1, NRDE2, NRF1, NSA2, NSF, NSL1, NSMCE1, NSMCE2, NSUN4, NUBP1, NUBP2, NUCLEOLIN, NUDC, NUDCD3, NUDT21, NUF2, NUFIP1, NUP155, NUP214, NUP85, NUP88, NUP93, NUS1, NUTF2, NVL, OGA, OGDH, OGT, OIP5, ORC3, ORC4, ORC5, ORC6, OSGEP, OXSM, PAFAH1B1, PAK1IP1, PAK2, PAM16, PARS2, PCBP1, PCF11, PCID2, PCNA, PCYT1A, PCYT2, PDCD11, PDCD2, PDCD7, PDCL3, PDPK1, PDRG1, PDSS1, PDSS2, PES1, PET117, PFDN1, PFDN2, PFDN5, PFDN6, PFN1, PGGT1B, PGK1, PGS1, PHAX, PHB1, PHB2, PHF5A, PHTF2, PIGW, PIK3C2A, PINX1, PISD, PKM, PKMYT1, PKN2, PLK1, PLK2, PLK4, PLRG1, PMF1, PMM2, PMPCB, PMVK, PNKP, PNN, PNO1, PNPT1, POLA2, POLD1, POLD2, POLD3, POLE, POLE2, POLE3, POLE4, POLG2, POLR1A, POLR1B, POLR1C, POLR1D, POLR1E, POLR1F, POLR1G, POLR1H, POLR2A, POLR2B, POLR2C, POLR2D, POLR2E, POLR2F, POLR2G, POLR2H, POLR2I, POLR2L, POLR3A, POLR3B, POLR3C, POLR3H, POLR3K, POLRMT, POMP, POP1, POP5, POP7, POT1, PPA1, PPAN, PPAT, PPIL2, PPIL4, PPM1D, PPM1G, PPME1, PPP1CB, PPP1R10, PPP1R11, PPP1R12A, PPP1R7, PPP1R8, PPP2CA, PPP2R1A, PPP2R2A, PPP2R3C, PPP2R5C, PPP4C, PPWD1, PRC1, PREB, PRELID1, PRELID3B, PRIM1, PRKCE, PRMT1, PRMT5, PRORP, PRP4K, PRPF18, PRPF19, PRPF3, PRPF31, PRPF38A, PRPF38B, PRPF4, PRPF40A, PRPF6, PRPF8, PRR13, PSMA1, PSMA2, PSMA3, PSMA4, PSMA5, PSMA6, PSMA7, PSMB1, PSMB2, PSMB3, PSMB4, PSMB5, PSMB7, PSMC3, PSMC4, PSMC5, PSMC6, PSMD11, PSMD12, PSMD13, PSMD2, PSMD3, PSMD4, PSMD6, PSME3, PSMG1, PSMG3, PSMG4, PTAR1, PTCD3, PTGES3, PTK2, PTMA, PTMS, PTPA, PTPMT1, PUF60, PUM3, PUS3, PWP1, PWP2, PXN, PYROXD1, QRICH1, QRSL1, RAB10, RAB1A, RAB1B, RAB5C, RAB6A, RABGGTA, RABGGTB, RABIF, RAC1, RACGAP1, RACK1, RAD1, RAD17, RAD21, RAD50, RAD51, RAD51C, RAD51D, RAD9A, RAE1, RAF1, RAN, RANBP3, RANGAP1, RAP1B, RAPGEF1, RAPH1, RARS2, RBBP4, RBBP5, RBM14, RBM18, RBM19, RBM22, RBM39, RBM42, RBMX, RBSN, RBX1, RCC1, RCE1, RCL1, RFC2, RFC3, RFC4, RFC5, RGP1, RHEB, RHOA, RIC1, RICTOR, RINT1, RIOK1, RIOK2, RMP64, RNASEH2A, RNASEH2B, RNASEH2C, RNF103-CHMP3, RNF20, RNF25, RNGTT, RNMT, RNPS1, ROMO1, RPA1, RPA2, RPA3, RPAIN, RPAP1, RPAP2, RPE, RPF1, RPF2, RPIA, RPL10, RPL10A, RPL11, RPL13, RPL13A, RPL14, RPL15, RPL18, RPL18A, RPL19, RPL22L1, RPL23, RPL23A, RPL24, RPL26, RPL27, RPL27A, RPL28, RPL3, RPL30, RPL31, RPL35, RPL35A, RPL36, RPL36A, RPL36AL, RPL37A, RPL38, RPL4, RPL5, RPL6, RPL7, RPL8, RPLP0, RPLP1, RPLP2, RPN1, RPP14, RPP21, RPP25L, RPP30, RPP38, RPRD1B, RPS10, RPS11, RPS12, RPS13, RPS14, RPS15, RPS16, RPS18, RPS19, RPS2, RPS20, RPS21, RPS23, RPS24, RPS27L, RPS29, RPS3, RPS4X, RPS5, RPS6, RPS6KA3, RPS7, RPS8, RPS9, RPSA, RPTOR, RPUSD4, RRM1, RRM2, RRN3, RRP1, RRP12, RRP15, RRP36, RRP7A, RRP9, RRS1, RSL1D1, RSU1, RTCB, RTEL1, RTF1, RTF2, RTN4IP1, RUMY4, RUVBL2, SACM1L, SAE1, SAFB, SAMM50, SAP130, SAP18, SARS2, SART3, SASS6, SBDS, SBNO1, SCAP, SCD, SCO2, SCP2, SDAD1, SDE2, SDHC, SEC13, SEC61A1, SEC61G, SEC63, SENP6, SEPHS1, SEPSECS, SERBP1, SETD1A, SETD2, SF1, SF3A1, SF3A2, SF3A3, SF3B1, SF3B3, SF3B4, SF3B5, SF3B6, SFPQ, SFSWAP, SGO1, SGO2, SH3GL1, SHOC2, SIN3A, SKIC8, SKP1, SLC10A7, SLC11A2, SLC20A1, SLC25A1, SLC25A3, SLC25A37, SLC25A5, SLC30A9, SLC31A1, SLC35B1, SLC39A10, SLC39A9, SLC4A7, SLC9A7, SLC9B1, SLIRP, SLU7, SMC1A, SMC2, SMC3, SMC4, SMC5, SMG5, SMG6, SMG8, SMNDC1, SMU1, SNAP23, SNAPC2, SNAPC3, SNAPC4, SNAPC5, SNF8, SNIP1, SNRNP200, SNRNP25, SNRNP35, SNRNP40, SNRNP70, SNRPB, SNRPB2, SNRPD1, SNRPD2, SNRPD3, SNRPF, SNU13, SNUPN, SNW1, SOD1, SOD2, SON, SPC24, SPC25, SPCS2, SPCS3, SPDL1, SPNS1, SPOUT1, SPRING1, SPRTN, SRBD1, SRCAP, SREK1, SRF, SRFBP1, SRP19, SRP54, SRP72, SRSF1, SRSF11, SRSF2, SRSF3, SRSF6, SRSF7, SS18L2, SSB, SSBP1, SSRP1, SSU72, STEAP3, STIL, STK11, STN1, STRAP, STX4, STX5, STXBP3, SUPT16H, SUPT4H1, SUPT5H, SUPT6H, SUPV3L1, SURF6, SYMPK, SYNCRIP, SYS1, SYVN1, TAF1A, TAF1B, TAF1C, TAF1D, TAF3, TAF6, TAF8, TAMM41, TANGO6, TARS1, TBCA, TBCB, TBCD, TBCE, TBL3, TCP1, TEFM, TELO2, TEN1, TERF1, TEX10, TFAM, TFB1M, TFB2M, TFDP1, TFRC, THAP1, THAP12, THG1L, THOC2, THOC3, THOC5, THOC7, TICRR, TIMELESS, TIMM10, TIMM13, TIMM22, TIMM23, TIMM29, TIMM9, TIMMDC1, TINF2, TIPIN, TM2D2, TM9SF2, TMEM183A, TMEM242, TMEM258, TNPO1, TNPO3, TOE1, TOMM20, TOMM22, TOMM40, TONSL, TOP1, TOP2A, TOP3A, TOX4, TP53RK, TPI1, TPR, TPRKB, TPT1, TPX2, TRA2B, TRAPPC1, TRAPPC2, TRAPPC3, TRAPPC4, TRAPPC5, TRAPPC6B, TRAPPC8, TRIAP1, TRIP13, TRMT10C, TRMT112, TRMT5, TRMT6, TRMT61A, TRNT1, TRUB2, TSC2, TSEN15, TSEN54, TSG101, TSLIG1, TSLIG3B, TSR1, TSR2, TTC1, TTC27, TTC4, TTI1, TTK, TUBA1B, TUBA1C, TUBB, TUBD1, TUBE1, TUBG1, TUBGCP2, TUBGCP3, TUBGCP4, TUBGCP6, TUFM, TUT1, TXN, TXNL4A, TXNL4B, U2AF1, U2AF2, U2SURP, UBA1, UBA52, UBA6, UBB, UBE2B, UBE2C, UBE2D4, UBE2H, UBE2I, UBE2L3, UBE2M, UBE3D, UBIAD1, UBL5, UBR4, UBTF, UNC50, UPF1, UPF2, UPK3BL1, UQCRC1, UQCRC2, UQCRFS1, URB1, URB2, URM1, UROD, USP26, USP32, USP37, USP39, USP42, USPL1, UTP11, UTP15, UTP18, UTP20, UTP23, UTP25, UTP4, UTP6, UXT, VARS1, VARS2, VBP1, VCL, VCP, VEZT, VIRMA, VMA12, VMA22, VMP1, VPS16, VPS18, VPS26A, VPS28, VPS33A, VPS35L, VPS45, VPS51, VPS52, VPS53, VPS54, VPS72, VRK1, WARS1, WARS2, WASHC4, WBP1, WDHD1, WDR1, WDR18, WDR24, WDR26, WDR3, WDR33, WDR36, WDR43, WDR44, WDR46, WDR48, WDR55, WDR7, WDR70, WDR73, WDR74, WDR75, WDR77, WDR81, WDR82, WDR91, WEE1, WWP2, WWTR1, XAB2, XPO1, XPO5, XRCC2, XRCC3, XRCC5, XRCC6, XRN1, XRN2, YAE1, YARS1, YARS2, YBX1, YEATS4, YJU2, YKT6, YPEL5, YRDC, YTHDF2, YY1, ZBTB11, ZBTB17, ZBTB35, ZC3H8, ZCRB1, ZDHHC7, ZEB1, ZFAND5, ZFC3H1, ZFP36L1, ZMAT2, ZNF124, ZNF148, ZNF207, ZNF335, ZNF559, ZNF574, ZNF780A, ZNG1A, ZNHIT2, ZNHIT3, ZPR1, ZRSR2, ZSWIM7, ZWILCH, ZZZ3
Column: mmc4.xlsx-Dropout_at_FDR20-HT1080

Genes (490): AAMP, ABCE1, AFG3L2, AKIRIN2, ALG11, ALYREF, ANAPC1, ANAPC11, ANAPC2, ANAPC4, ANAPC5, ANKLE2, AP1G1, APC, APH1A, AQR, ARCN1, ARGLU1, ARL1, ASNS, ATAD2, ATP1A1, ATP2A2, ATP6AP2, ATP6V1C1, ATP6V1E1, ATP6V1G1, ATP6V1H, BANP, BCAS2, BOLA3, BRF2, BUD31, BYSL, CCNA2, CCT4, CCT7, CDC123, CDC20, CDC26, CDC6, CDC7, CDCA5, CDK11A, CDK12, CDK7, CDK9, CENPK, CENPN, CENPT, CENPW, CEP192, CEPT1, CHD4, CHEK1, CHERP, CIAO3, CIT, CLINT1, CLTC, CNOT3, COG1, COPA, COPB1, COPE, COPG1, COPS6, COPZ1, CPSF2, CRKL, CRNKL1, CUL3, CWC22, DAD1, DAZAP1, DBF4, DBR1, DCTN2, DCTN5, DDX10, DDX18, DDX21, DDX24, DDX3X, DDX51, DDX56, DERL1, DHX15, DHX16, DHX37, DHX38, DHX9, DIMT1, DONSON, DR1, DUT, DYNC1I2, E4F1, EBNA1BP2, EFR3A, EIF1AD, EIF2B2, EIF2B3, EIF2B4, EIF2B5, EIF2S1, EIF3CL, EIF3E, EIF3F, EIF3H, EIF3I, EIF3K, EIF3L, EIF4E, EIF5, EIF5B, EPOP, ERH, EXOSC3, EXOSC9, EXT1, FAM91A1, FARSB, FASN, FBXO11, FECH, FTSJ3, GAK, GATA6, GBF1, GEMIN5, GINS1, GINS2, GINS3, GNL2, GRPEL1, GTF2A1, GTF2B, GTF2E1, GTF2E2, GTF2F2, GTF2IRD2B, H2AC15, H3C14, HAUS4, HAUS5, HAUS7, HAUS8, HEATR1, HES1, HMGCR, HMGCS1, HNRNPC, HTATSF1, HUWE1, IGBP1, IGLON5, IK, INCENP, ING3, INO80, INTS12, INTS2, INTS4, INTS5, INTS7, INTS8, IPO11, ISCU, ISG20L2, ITFG1, KANSL1, KANSL2, KARS1, KIF11, KIF18A, KIN, KLF5, KMT2E, KPNB1, KRR1, LARS1, LSM5, LTV1, MAK16, MAPK1, MAT2A, MAU2, MBTD1, MCM4, MED12, MED14, MED17, MED21, MED22, MED24, MED30, MED4, MED6, MEPCE, MIS12, MMS22L, MRPL58, MTBP, MTREX, NAA10, NAPA, NCAPD2, NCAPG, NCBP1, NDUFB9, NEDD1, NIFK, NKAP, NMD3, NOL10, NOL12, NOL6, NOL7, NOL8, NOM1, NOP16, NOP58, NOPCHAP1, NPLOC4, NRBP1, NRDE2, NRF1, NSA2, NSF, NUF2, NUP133, NUP155, NUP160, NUP62, NUS1, NUTF2, NVL, OGT, ORC1, ORC6, PABPN1, PAFAH1B1, PAM16, PAXBP1, PCBP2, PCNA, PDCD7, PDE4DIP, PDPK1, PHB1, PHB2, PHF5A, PIK3CA, PISD, PITPNB, PLK4, PLRG1, PMF1-BGLAP, PMPCB, PNN, POLA1, POLA2, POLE, POLR1A, POLR1B, POLR1C, POLR1F, POLR2B, POLR2C, POLR2D, POLR2E, POLR2H, POLR2I, POLR2L, POLR3B, POLR3C, POLR3E, POM121C, PPAT, PPP1CB, PPP1R10, PPP2R3C, PRC1, PRELID1, PRELID3B, PRP4K, PRPF38A, PRPF4, PRPF40A, PRPF6, PRR13, PSMA1, PSMA2, PSMA3, PSMA4, PSMA5, PSMA6, PSMB6, PSMB7, PSMC2, PSMC5, PSMC6, PSMD1, PSMD14, PSMD4, PSMD6, PSMD7, PTDSS1, PTK2, RAB10, RAB7A, RABGGTB, RACGAP1, RBBP8, RBM17, RBM22, RBM25, RBM39, RBM4, RBMX, RBX1, RHEB, RIOK2, RNPC3, RPA1, RPL14, RPL19, RPL23A, RPL24, RPL26, RPL27A, RPL30, RPL31, RPL35A, RPL36A, RPL37A, RPL4, RPL5, RPL6, RPL7, RPL7A, RPLP1, RPLP2, RPS12, RPS13, RPS14, RPS15, RPS16, RPS18, RPS2, RPS21, RPS23, RPS24, RPS29, RPS3, RPS4X, RPS5, RPS6, RPS7, RRM2, RRN3, RRP9, RSAD1, RSL1D1, RUVBL1, SAP30BP, SASS6, SCFD1, SDAD1, SDE2, SF3A1, SF3A2, SF3A3, SF3B2, SFPQ, SFSWAP, SGO1, SIGLEC11, SIN3A, SINHCAF, SKA3, SLC20A1, SLU7, SMARCA5, SMC2, SMC3, SMC4, SMG7, SNAPC1, SNAPC3, SNAPIN, SNRNP200, SNRNP35, SNRNP70, SNRPA1, SNRPB, SNRPD2, SNRPF, SON, SPAG5, SPC25, SPDL1, SRCIN1, SRP19, SRP54, SRP72, SRSF3, SS18L2, SSU72, ST3GAL1, STX18, STX5, STXBP3, SUPT6H, TAF10, TBP, TCP1, TFDP1, TFRC, THOC2, THOC5, TIMM23, TIMM44, TIMM9, TIPIN, TNPO3, TOP2A, TOPBP1, TPT1, TRA2B, TRAPPC9, TRIAP1, TSR2, TTC1, TTF1, TTF2, TUBA1B, TUBA1C, TUBB, TUBGCP2, TUBGCP3, TUBGCP6, TXNL4B, U2AF2, U2SURP, UBAP1, UBAP2L, UBB, UBE2L3, UBL5, UNC119, UNC50, USP34, USP36, USPL1, UTP11, UTP18, VDAC1, VIRMA, VMP1, VPS13D, VPS25, VPS35, VPS45, VPS51, VPS52, VPS54, WARS1, WBP11, WDR24, WDR3, WDR36, WDR43, WDR70, WDR82, WEE1, XPO1, XRN2, XYLT2, YAP1, ZBTB11, ZBTB35, ZCCHC9, ZDHHC8, ZFAT, ZMAT2, ZNF207, ZNF407, ZNHIT2
Column: mmc3.xlsx-ClusterComposition_txt-Unnamed_0
Caption: set enrichment analysis (GSEA) revealed dynamic changes in gene signatures over time (Figure 2E; **Table S2**)  Table S2. Genes and Enriched Pathways in Each Cluster Identified in the Time-Course HT-29 Dropout Experiment, Related to Figure 2

Genes (156): ACTR10, AP2M1, ATP6V0B, ATP6V0C, ATP6V0D1, ATP6V1A, AURKB, BIRC5, BRF1, CCND1, CCT3, CDC16, CDC23, CDC27, CDC45, CDC5L, CDK1, CDT1, CENPM, CHMP2A, CKAP5, CLP1, COPB2, CPSF3, CSNK1A1, CTNNB1, DDX39B, DDX54, DHDDS, DHX8, DNM2, DYNC1H1, ECD, EEF2, EFTUD2, EIF1, EIF1AX, EIF3A, EIF3B, EIF3D, EIF4A3, ELL, ESPL1, FAU, GSPT1, GTPBP4, H2BC9, HAUS1, HAUS6, HINFP, HNRNPK, HSPA9, IGF1R, IMP3, INTS11, INTS6, INTS9, IPO13, KAT8, KIF23, LRR1, LSM4, LSM7, LUC7L3, MAX, MCM3AP, MCM7, MED27, MFAP1, MFN2, MYC, NAA50, NARS1, NOP56, NSL1, NUP93, PDCD2, PLK1, POLR2A, POLR2F, POLR2G, POLR3A, PPAN, PPP2CA, PRIM1, PRPF19, PRPF8, PSMA7, PSMB1, PSMB2, PSMB3, PSMB4, PSMB5, PSMC3, PSMC4, PSMD11, PSMD2, PSMD3, PTPN23, PUF60, RAB6A, RAN, RIC1, RPA2, RPA3, RPL10A, RPL11, RPL13, RPL15, RPL18, RPL18A, RPL23, RPL27, RPL35, RPL36, RPL8, RPS11, RPS19, RPS20, RPS8, RPS9, RRM1, RUVBL2, SCAP, SCD, SEC61A1, SF1, SF3B3, SF3B4, SF3B5, SF3B6, SMU1, SNRPD1, SNRPD3, SNU13, SNW1, SOX9, SPC24, SRSF1, SRSF2, SRSF7, SUPT16H, THAP1, TICRR, TUT1, TXNL4A, U2AF1, UBA52, UBE2I, USP39, VCP, VPS28, WDR33, WDR74, XAB2, YJU2
Column: mmc3.xlsx-ClusterComposition_txt-Unnamed_2

Genes (158): AARS1, ACO2, ACTL6A, ADSL, ALG2, ANAPC10, AP2S1, ARFRP1, ARL2, ATF4, BANF1, BOP1, BRD4, BUB3, CAPZB, CARS1, CCNK, CCT8, CDC37, CHCHD4, COPS5, CPSF1, CPSF4, CRCP, CSE1L, CTCF, CTDP1, CTNNBL1, DCTN4, DDOST, DDX20, DDX47, DDX5, DKC1, DMAP1, DYNLRB1, EIF2S3, EIF3G, EIF4A1, EIF5A, EP400, EPRS1, ERCC3, EXOSC4, EXOSC6, FARSA, FNTA, GAPDH, GET3, GINS4, GMPPB, GMPS, GNL3, GOSR2, GPN2, GRWD1, HCFC1, HDAC3, HNRNPL, IARS1, JUP, KANSL3, LAS1L, LEMD2, LSM2, MAD2L1, MCM2, MCM3, MDN1, MED11, MRPS21, MYBBP1A, NAT10, NCAPH, NCBP2, NDE1, NIP7, NOC4L, NUP85, NUP88, OIP5, PCBP1, PCID2, PCYT1A, PES1, PGD, PHAX, PKMYT1, PMF1, PMPCA, POLD1, POLR3H, POP1, PPP1R8, PRMT1, PRMT5, PRPF31, PRPF38B, PWP2, RACK1, RAE1, RANGAP1, RBM10, RFC5, RPF1, RPL13A, RPL28, RPLP0, RRP7A, RRS1, SACM1L, SAE1, SAMD4B, SART3, SBDS, SEC13, SETD1A, SMC1A, SNAPC2, SNRNP25, SPOUT1, SRSF11, STK40, SYMPK, SYS1, TAF6, TANGO6, TBCD, TBL3, TCF7L2, TFIP11, TIMM13, TIMM29, TOP3A, TPR, TRAPPC1, TRAPPC8, TRIM37, TTC27, TTC7A, TTI2, TUBG1, UBE2C, UBE2M, UBR4, UFD1, UPF1, USP5, UTP4, VARS1, VPS18, VPS53, WDR18, WDR7, WDR75, WDR77, YARS1, ZBTB7A
Column: mmc3.xlsx-ClusterComposition_txt-Unnamed_5

Genes (194): ABCB7, ABCF1, ABT1, ACIN1, ACLY, ACTR1A, AFG2B, ALDOA, ARIH1, ARMC7, BAP1, BPTF, BUD23, C18orf21, CDC50A, CEBPZ, CENPA, CFAP298, CHAF1A, CHMP6, CINP, CLNS1A, COG3, CSNK2B, CSTF3, CTU2, DCTN3, DDB1, DDX1, DDX42, DDX49, DDX55, DHX33, DIS3, DNMT1, DPH1, EIF2AK4, EIF2B1, EIF6, EIPR1, ERBB2, ERCC2, EXOC3, EXOC5, EXOSC2, EXOSC8, FDPS, FERMT1, FOXA1, GEMIN2, GFER, GGPS1, GPKOW, GPN1, GTF2A2, GTF3C1, GTF3C2, GTF3C4, GUK1, HARS1, HGS, HIRA, HJURP, HNF1B, HNRNPU, HYOU1, HYPK, IMP4, INTS15, INTS3, ITGB5, KCMF1, KDM5C, LETM1, LTO1, MBTPS1, MCM5, MCM6, MCRS1, MED20, METAP2, MRTO4, MVD, NAA15, NEDD8, NELFB, NFS1, NHP2, NLE1, NOB1, NOC2L, NOL9, NOP2, NR2C2AP, NUDC, NUDCD3, NUDT21, OSGEP, PAK1IP1, PDCD11, PFDN2, PFDN6, PGGT1B, PGS1, PHF12, PNO1, POLD2, POLR1E, POLR3K, POP5, PPIL2, PPIL4, PPP2R1A, PPWD1, PREB, PSENEN, PSMD12, PSMG3, RAB1B, RAB5C, RABGGTA, RAC1, RAD51, RBBP4, RBM14, RBM19, RBM47, RCC1, RFC2, RFC3, RFC4, RGP1, RHOA, RINT1, RNF20, RPAIN, RPAP1, RPP14, RPP38, RRP1, RRP12, RTEL1, RTF2, SAMM50, SAP18, SEH1L, SHQ1, SKP1, SLC33A1, SLC35B1, SLC7A6OS, SMG5, SNAPC4, SNF8, SOD1, SOD2, SPCS3, SPRTN, SRBD1, SSRP1, STX4, SUPT5H, TBCB, THG1L, TOMM22, TONSL, TRAPPC3, TRAPPC5, TRMT112, TRMT5, TRRAP, TSR1, TTC4, TTI1, TUBB4B, TUBGCP4, UBA1, UBTF, URB1, USE1, UTP20, UTP23, UTP6, VMA12, VPS16, VPS72, WDR55, WTAP, XRCC5, XRCC6, YARS2, YKT6, ZPR1, ZRSR2
Column: mmc3.xlsx-ClusterComposition_txt-Unnamed_7

Genes (40): ADAT3, ARPC4, CHMP7, CIAO2B, DHPS, DNLZ, DOHH, DPAGT1, ELAC2, ELP1, ELP3, ELP6, FDX2, FNTB, GEMIN4, GNB1L, GTF3C5, ILF3, INTS10, NOP9, PFDN5, PPP4C, PSMG4, PTPA, RTCB, SNUPN, SUGP1, TAF1C, TELO2, TIMM10, TINF2, TPI1, TRIB1, TRNT1, TSLIG1, TUBD1, UXT, VMA22, YRDC, ZFX
Column: mmc3.xlsx-ClusterComposition_txt-Unnamed_9

Genes (742): AARS2, AASDHPPT, ACTG1, ACTN4, ACTR6, ACTR8, ADAT2, AFG2A, AGO2, AGPAT2, AGR2, AHCTF1, AHCY, AHCYL1, AIFM1, AIRIM, ALG1, ALG13, ALG14, ALG6, ALX3, AMD1, ANKHD1, ANKHD1-EIF4EBP3, ANKIB1, ANKRD11, ANKRD17, ANP32A, AP3B1, AP3D1, AP3M1, ARF1, ARHGEF5, ARHGEF7, ARID2, ARL5B, ARMC5, ARNT, ASCC3, ASH2L, ASPM, ATG12, ATG9A, ATIC, ATP13A1, ATP2B1, ATP5F1A, ATP5F1B, ATP5MF, ATP6AP1, ATP6V0A1, ATP6V1B2, ATR, ATRIP, ATXN10, ATXN2L, AUP1, AURKAIP1, B3GNT2, BACC1, BAZ1B, BCAR1, BCCIP, BCS1L, BLOC1S1, BLTP2, BMS1, BNIP1, BORCS8, BRAT1, BRD8, BUB1, C19orf25, C1QBP, C8orf33, CAD, CARM1, CCAR1, CCDC12, CCDC134, CCDC137, CCDC186, CCDC25, CCDC32, CCDC51, CCDC59, CCNB1IP1, CCND3, CCNF, CCZ1B, CDCA8, CDH1, CDIN1, CDK5RAP3, CDK6, CENATAC, CERS2, CFAP20, CFL1, CFLAR, CHD8, CHMP3, CHORDC1, CHP1, CIAO1, CIAPIN1, CLASRP, CLCC1, CMPK1, CMTR1, CMTR2, CNOT8, CNOT9, CNPY2, COASY, COG4, COG8, COP1, COPS8, COX11, COX20, CRAMP1, CRLS1, CTC1, CTPS1, CYB5R4, CYCS, CYFIP1, CYRIB, DAP3, DARS2, DCPS, DCTN6, DDX28, DDX59, DDX6, DEPTOR, DET1, DHX30, DHX36, DICER1, DMKN, DMXL1, DNAAF10, DNAJA3, DNAJB11, DNAJB6, DNAJC11, DNAJC2, DNAJC8, DOLK, DPF2, DPH2, DPH3, DPH5, DPH6, DPM1, DPM3, DROSHA, DTYMK, EAPP, EARS2, EDC4, EGFR, EIF3J, EIF3M, EIF4ENIF1, EIF4G1, EIF4G2, EIF4H, ELAVL1, ELMO3, ELOB, ELOF1, ELP2, ELP4, ELP5, EMC1, EMC3, EMC7, ENPP2, EPC1, ERAL1, ETNK1, ETS2, EWSR1, EXOC8, EXOSC5, EXOSC7, FAHD2B, FAM50A, FBL, FBXO5, FBXW11, FEN1, FKBPL, FLII, FRYL, FSAF1, FUBP1, FURIN, FXN, GADD45GIP1, GART, GATC, GCN1, GEMIN6, GEMIN7, GEMIN8, GET1, GET4, GFM1, GFM2, GFPT1, GLRX5, GNA12, GNB2, GNL3L, GPAA1, GPATCH1, GPBP1L1, GPHRA, GPHRB, GPI, GRB2, GTF2F1, GTF2H3, GTF2H4, GTF3A, GTF3C3, GTPBP8, GXYLT1, H2AC12, H2AC17, H2AC18, H2AC20, H2AZ1, H4C12, HAS2, HAUS2, HCCS, HDAC8, HEATR3, HEMK2, HIKESHI, HK2, HMBS, HMGA1, HNRNPM, HNRNPR, HNRNPUL1, HS6ST1, HSCB, HSD17B10, HSD17B12, HSP90AA1, HSPA14, HSPD1, IARS2, IBA57, ICE2, ICMT, ID1, ID2, IDH3A, IFITM3, IL9R, ILF2, ILK, INO80B, IPO5, IPO7, ISCA2, ITGAV, JAGN1, JTB, KATNB1, KBTBD2, KCTD10, KDM8, KEAP1, KHSRP, KIF14, KLF16, KTI12, KXD1, LCMT1, LGALS9, LIG3, LIMS1, LIN52, LONP1, LPAR2, LRPPRC, LSG1, LSM11, LSM12, LSM14A, LYRM4, MAD2L1BP, MAD2L2, MAEA, MAGOH, MAGT1, MANF, MAP2K1, MAPKAP1, MARK2, MATR3, MBD3, MCAT, MCMBP, MED15, MED16, MED23, MESD, METAP1, METTL14, METTL16, METTL17, METTL3, MIDEAS, MIOS, MIPEP, MIS18A, MLST8, MMS19, MNT, MOGS, MPDU1, MPI, MPZL2, MRE11, MRGBP, MRM2, MRPL10, MRPL11, MRPL12, MRPL14, MRPL18, MRPL19, MRPL20, MRPL21, MRPL22, MRPL23, MRPL27, MRPL28, MRPL32, MRPL35, MRPL36, MRPL37, MRPL41, MRPL43, MRPL44, MRPL46, MRPL49, MRPL51, MRPL52, MRPL54, MRPL55, MRPL57, MRPL9, MRPS11, MRPS12, MRPS14, MRPS15, MRPS17, MRPS2, MRPS22, MRPS23, MRPS24, MRPS25, MRPS26, MRPS27, MRPS28, MRPS30, MRPS33, MRPS34, MRPS35, MRPS5, MRPS6, MRPS7, MSL1, MSMO1, MTERF4, MTG1, MTG2, MTHFD1, MTIF2, MTOR, MTPAP, MTSS1, MTX2, MVK, MYSM1, NAA20, NAA30, NAA38, NAPG, NASP, NCAPG2, NCAPH2, NCKAP1, NCOA2, NCSTN, NDC1, NDUFAB1, NGDN, NGRN, NHLRC2, NIPBL, NME6, NMT1, NOP10, NOP53, NOSIP, NPM1, NPRL2, NSMCE1, NSMCE2, NSUN4, NUBP1, NUBP2, NUCLEOLIN, NUDCD2, NUFIP1, NUFIP2, NUMA1, NUP153, NUP43, NUP50, ODR4, OGDH, OPA1, ORC3, ORC4, ORC5, OSBPL11, OSBPL9, OSTC, OXA1L, PABPC1, PACSIN2, PAICS, PDCL, PDRG1, PEDS1, PELP1, PFAS, PGAM1, PGLS, PGM3, PHF23, PHF8, PHIP, PI4KB, PIAS1, PIGH, PIGK, PIGS, PIGV, PIGW, PIK3C3, PIK3R4, PINX1, PKM, PKN2, PLEKHM1, PMM2, PNISR, PNKP, PNPT1, POLD3, POLG, POLG2, POLR1H, POLR3D, POP4, POP7, POT1, PPA1, PPA2, PPARG, PPIL1, PPME1, PPP1CA, PPP1R11, PPP1R2, PPP1R7, PPRC1, PQBP1, PRORP, PRR12, PSEN1, PSME3, PTAR1, PTBP1, PTCD3, PTP4A3, PTPN11, PYROXD1, QRSL1, RAB14, RAB1A, RAB2A, RAB8A, RABGEF1, RAD1, RAD17, RAD21, RAD23A, RAD51C, RAD51D, RANBP3, RAP1B, RAPGEF1, RARG, RARS1, RARS2, RB1CC1, RBBP5, RBFA, RBM12, RBM28, RBM42, RBSN, RCC1L, RCL1, RELA, RFNG, RICTOR, RMI2, RMP64, RNGTT, ROMO1, ROPN1B, RPE, RPF2, RPIA, RPL38, RPN1, RPN2, RPP21, RPP30, RPS19BP1, RPTOR, RPUSD4, RRAGC, RSBN1L, RXRA, SACK1A, SAFB, SAMD12, SBNO1, SBNO2, SCAF1, SCAF4, SCO2, SDHC, SEC61B, SEC63, SELENOI, SENP6, SEPSECS, SETD2, SF3B1, SHC1, SKIC8, SKP2, SLC1A5, SLC25A26, SLC25A3, SLC2A1, SLC35A2, SLC38A2, SLC45A4, SLIRP, SMC5, SMC6, SMG6, SMG8, SMS, SNAP23, SNAPC5, SNRNP27, SNRNP40, SNRPC, SNTB1, SPAG9, SPTLC2, SPTSSA, SQLE, SRC, SRCAP, SREBF1, SREK1, SRPRB, SRRD, SRSF6, SSB, SSBP1, SSR2, SSR3, SSR4, STAG1, STARD10, STN1, STRAP, STT3A, SUPT4H1, SUPV3L1, SURF6, SUZ12, SYNCRIP, TAF1A, TAF1B, TAF8, TAMM41, TARS1, TARS2, TBC1D10B, TBC1D22B, TEDC1, TEDC2, TEFM, TEN1, TEX10, TFAM, TFB1M, TFB2M, TGFBRAP1, TGIF1, THAP7, THOC1, THOC3, THRAP3, TIMM22, TKT, TLCD1, TLK2, TMA16, TMED10, TMEM131, TMEM164, TMEM258, TNNT1, TNRC18, TOMM20, TOMM40, TOX4, TP53, TP53RK, TPRKB, TRAPPC2, TRAPPC4, TRMT10C, TRMT6, TRNAU1AP, TRUB2, TSC22D2, TSEN2, TSEN54, TUBE1, TXN, TYMS, UAP1, UBA2, UBA3, UBA5, UBA6, UBE2A, UBE2G2, UBE2H, UBE2J2, UBE2S, UBE2Z, UBE3D, UFC1, UFL1, UFSP2, UNC45A, UPF2, UPK3BL1, UQCRH, URB2, URI1, UROD, USP32, USP37, USP7, UTP15, UTP25, UXS1, VARS2, VASP, VBP1, VCL, VEZT, VHL, VPS26A, VPS39, VPS8, VTI1A, WARS2, WASF2, WBP1, WBP4, WDR12, WDR25, WDR26, WDR59, WDR83, WNK1, WRAP53, XPO5, XRCC2, XRCC3, XRN1, YAE1, YBEY, YEATS4, YPEL5, YWHAZ, YY1, ZBTB17, ZBTB2, ZC3H10, ZCCHC7, ZFP36L1, ZFP91, ZMAT5, ZMYND11, ZMYND8, ZNF148, ZNF236, ZNF335, ZNF572, ZNF574, ZNHIT1, ZSWIM8, ZWINT, ZZZ3
Column: mmc3.xlsx-ClusterComposition_txt-Unnamed_12

Genes (38): ATG7, CDIPT, CTU1, EEFSEC, ENO1, FARS2, FDXR, G6PD, GATB, GRHL2, LARS2, LSM10, MARS2, MOCS3, MRPL34, MRPL38, MRPL4, MRPL47, MRPL53, MRPS16, MRPS18A, MRPS18B, MSTO1, NDOR1, NELFCD, PARS2, PCYT2, PGK1, PMVK, POLRMT, PTPMT1, RABIF, SARS2, TOE1, TRMT61A, TUFM, URM1, VRK1
Column: mmc3.xlsx-ClusterComposition_txt-Unnamed_14

Paper: PMC5081405 (part 6 of 6)
